Source: Rummagene, which extracts columns of genes from supplementary tables. Genes are given as human symbols even where the study used another organism, and not in the table's order.

Genes (992): FHOD1 CDH17 NCF2 MNT CHAF1B PDGFRB IL33 ITGA2 LIMK1 TOP1MT ASPN MYO1B PFKFB3 BORA CCNB2 COL12A1 TPD52L1 PNPT1 MT-ND3 ICAM1 SLC38A1 RNF157 SLC2A1 DHX34 TMEM185B TTF2 MFGE8 BRCA2 RHBDF1 COL5A2 CD36 MT1X POP1 SMIM5 TMEM220 KCTD13 KCTD17 NNMT ADGRG2 SLC60A1 ARPC1B AEBP1 TGFB2 RAB15 HPSE FAM174B ADAM28 KIF22 MNDA DUSP19 LEF1 HEG1 NOL4L CDCA3 GLUL CTSA MDC1 EMP1 WDR27 BHLHE40 IGFBP7 CELSR3 GALNT18 SRGAP2 NTN4 PLXDC2 SLCO4A1 TGIF1 ID3 KIRREL1 C8orf76 L3MBTL4 ABCA7 PRKX NEDD4 CEP72 ACAT1 PPFIA1 ADAM8 CGAS GIPR HOMER2 CD248 ASAP1 RACGAP1 COL4A2 PIGR DNA2 HOXB4 TBC1D1 TRIM73 PLEKHG5 NCAPD2 CLDN18 PTK7 PLK1 NCAPD3 FBXL18 TMPRSS4 CENPO FN1 B4GALNT3 SLC38A12 CD55 AZGP1 PFAS PKM RNASE4 DGKD ADAMTS9 SLC6A9 KIF21B ALDOC TRNP1 RNF144A AHNAK2 ATP2C2 TGM2 COL7A1 ARHGAP8 WDR12 TRMT6 PIEZO1 MMP14 COL1A1 COL8A1 PDCD4 E2F2 TNFRSF12A RFC3 SMC1A PILRB MAD2L1 SERPINH1 COL4A1 PLCXD1 CYB5R1 INPP5E ARHGEF1 ERV3-1 MYB NPHP4 DDX11 DIO2 CPXM2 ARHGEF37 LAT2 NLRC5 MCTP2 PDE4B BOP1 WDR4 MCM3 CALHM5 MSC RNF19B PTGR1 RCC2 SBNO2 PTGFRN LMCD1 CD274 UBL3 ERF SPI1 CSE1L SYDE1 MICAL2 CKAP2L CCDC71L CHKA MICALL1 SGO2 LRP8 SLC1A5 MIIP DOCK4 TNRC18 AVIL POLE CYFIP2 LMNB2 IGF2 RCC1 NDC80 PDGFD PLXND1 BRD9 SPON2 NID2 PLAGL2 OSBPL3 PNO1 PLK3 ATAD3B CEP152 CCNF SPTBN5 EPSTI1 C1QTNF6 DCBLD1 DLGAP4 PON2 RAD18 ANOS1 RARRES1 ECM1 GUCY1A1 MFSD12 MMP2 LRRK1 TNFAIP2 TYMP GABRE C8orf33 GCNT2 CEP170 CALU CCDC86 AIMP2 DTL COL18A1 CTTNBP2NL SLC43A3 AAMDC MTMR11 CD276 ADGRE5 HIVEP2 TAF4 EPHB2 BGN GBP5 CEP83 MCM7 SAMD4B IER5 NSMF GPRC5A NABP1 CSF3R DPAGT1 ANO7 CTSL NUP62 CYP3A5 CGNL1 NPL ALDH3A2 RUVBL1 ENG GLI2 ADAR LRRC32 TMT1A XPO5 PPP1R18 UPP1 SMIM14 LOX RAB27A KNSTRN CFD RIPK2 LYVE1 SH3PXD2B JCHAIN NOL6 ATP11A NR6A1 SINHCAF CDKN1C F2R HUS1 ANTXR1 ACSF2 HCK ACOT7 FCHO1 NCAPG DLL4 SOX9 ABCF2 COL6A3 PODXL SAMD4A CLSTN3 OAS3 FIRRM TCEA3 GLA HELLS LAMA4 KNTC1 TNFRSF10B PUS1 TLDC2 GASK1B ZNF341 HMOX1 ZSWIM4 MXRA5 PLAC8 FANCA SCUBE2 PLEKHG1 POFUT1 TBC1D16 SGSM3 JCAD ABL2 KIFC3 LIF CLPB DYSF EDNRA MTCL1 NOTCH3 PTGER3 CCDC150 TMEM38A FGR POLD1 ALG3 XXYLT1 RBL1 NAT10 HJURP PHF19 RTEL1 TMEM37 STAT2 ZFP41 PAPPA ARHGEF38 ENO1 ABCC10 PTPRG KIAA0930 METTL1 SELENON GATA6 SLC38A7 IQANK1 ARMC9 LIFR PLXNB1 CLCN5 DCXR CD109 COL5A1 KLHL29 AKR1C3 NSUN2 YWHAG STIL NCAPG2 RRP12 ATAD5 PBLD SFXN3 ELAPOR1 EP400 ALDH2 RNF24 CACNB3 SPARC ADAMTS12 CDCA7 OSMR ZYX MMS22L ENTPD1 CSGALNACT2 MKI67 TTYH3 YEATS2 GK TNFRSF1B RAB37 RUNX1 SMARCD1 FSTL3 CNTROB CD44 LY6E PVR ADAMTSL1 ASPM SEC61A2 CCDC14 CXCL14 CKB AMIGO2 NDC1 MMD OSBPL10 PARP9 THY1 CTSK TEAD3 LIG1 PARPBP GBP1 TBC1D31 PMAIP1 GJA1 FGD6 CBX8 TAF6 IPO9 CLU MAP3K6 PLK4 SEC14L5 CA2 SOCS3 MCM4 NOLC1 KIAA1755 AFAP1 RAI1 JAG2 PWWP3A PABPC1L KAZALD1 RAD54L ALDH1A3 C1QTNF1 GNE SLC19A1 IFT56 SPNS1 GADD45A PIF1 ZMIZ2 CIT PPP1R13L FKBP10 MC1R ZNF367 DNAH17 IFITM2 NT5DC3 ANKLE2 GCNT4 TRIP10 BCL11B TRABD2A F13A1 BICC1 SSH1 UTP14A CENPF STAMBPL1 XPO6 ANKRD10 XYLT2 NOTCH1 C2 LOXL1 TRIO ATP1B3 CTPS1 BCAT1 ADAM19 NR5A2 GPX8 C2CD3 NT5DC2 EMILIN2 PLOD1 LACTB2 SYNJ2 PNPLA7 FMNL1 FBXO41 FAM219A BHLHE41 RASAL2 PPP5C RGMB AGO2 SH3PXD2A PTAFR VAV2 PALB2 LSG1 NELFCD MARVELD1 SCARB1 PRC1 SNRPN GSDME CDCA4 MYBBP1A PRICKLE3 PLOD3 FUS SIPA1L2 PRR16 KLF2 GFRA1 HRH1 BYSL SEMA5A GPT2 RAD51 C2CD4A GSTA4 MPC1 COL3A1 ECT2 ZNF195 MAP4K4 SPSB1 FOXC1 HPGD ERI1 CLEC7A RPS6KL1 ACSM3 ZDHHC8 SLC5A6 UTP25 RAI14 PDLIM7 HIF1A LAMA5 CEP250 LYN DPH2 MCM2 ANLN PGM2L1 LRCH4 ANGPTL2 CYSTM1 PLEK CASP8 ALDH1A1 PGF RGS1 CXCL16 GNAI2 SLC7A8 SOX4 GMEB2 TNFSF15 FAR2 FGF7 NUAK2 QSOX2 SERPINE2 B3GAT1 IFITM3 FERMT1 BMP1 SHROOM4 PAK1IP1 RCN3 RAB3D XRCC2 LATS2 BLVRB ITGB8 ADCY3 SLC12A9 NRP2 OTULINL LRRC14 TWNK KLF4 C21orf58 FOXK1 GTF2IRD1 SULF1 PRR5L LAMC2 CHPT1 FSCN1 AJUBA DUOX2 SIRPB1 IFFO2 SLC2A3 DACT1 USP35 ZNF462 TMEM132A CENPK PLXNA3 CDH6 HIVEP3 ANO9 RRM2 COLGALT1 KNL1 PRR12 KIF15 CYB5A DUOX1 TP53I11 PPFIA3 TTL AKR1C2 TRAF3 TNFRSF25 NETO2 FUT1 GDPD5 SACK1H TMC7 CPAP UTP20 MAP1A HAUS5 SYNGR1 GEN1 ORC6 SCIN PTGER2 PHYH PYCR3 ANXA1 THOP1 INCENP NOP2 DDX27 CEACAM6 ECI2 SVIL EHD3 SMG9 RAB31 BMP6 OSBPL5 NCOA6 MTHFD1 VILL ANKRD22 PDE4C PCOLCE TANC2 SERPINB9 HS3ST3B1 AFAP1L2 LDHA HEYL PDCD11 NSD2 LRRC20 DUSP10 ANKRD52 SOD2 ETV6 BLM INTS7 ANG MOCOS IGFBP2 CPNE2 FANCD2 DOCK9 KIF23 ATXN2L ADAMTS4 IFI30 KIF18B CDC25B VASH1 CCND2 CACFD1 PXMP2 ATR RUNX3 MFHAS1 MUC12 ALG8 ALDH6A1 DHX37 FBP1 DPYSL3 GRINA KLHL23 KDM6B MACC1 MAOA ZNF703 NCOR2 CAD PLSCR3 GLI1 ROBO1 PRDX5 TIMP1 APOBR XPR1 LAMB1 HHIPL1 IFITM1 SYTL2 SULF2 NLGN2 PTPRN2 TGFBI EEIG2 PXDN PDPN CARM1 PTPN12 URB1 NBN AMPD2 GRWD1 DGKH GGT5 SLC25A4 STING1 ERO1B HSPH1 RTKN LPCAT1 TOP2A POLR1A MNMIP1 HSPG2 ABCA8 P3H2 ADTRP HDAC7 STAT1 CXCL9 CARD14 BTBD19 ZNF121 RHBDF2 SLC11A1 CTSB NOS3 KCNJ15 BICD1 SLCO2B1 IGLL5 PRRG1 GPR161 ANKRD29 ISLR TAF1D KIF20B RNF207 PLXNC1 RBM41 LUM TMEM92 UBE2S WDR90 COL1A2 ENO2 LTB4R PLXNA1 KIF3C ZNF749 GPNMB TROAP PDK4 NECTIN1 GPX3 RRP9 NR2C1 ARHGAP11A XK FAM3B MEST HMGB3 VCAN CDH11 SLC16A3 ANKRD13D GGCT HEPH SELENBP1 SLC41A2 DCLRE1B BRCA1 PHYHD1 TMEM176A PARP14 VSIG1 LMNB1 RBM28 PAICS ARHGEF10L RORC SPDL1 TTI1 RFTN1 MYOF PGGHG POGLUT2 PLBD2 HCFC1 MAP3K8 GTSE1 WDHD1 FANCI NUAK1 SLC39A10 TENT5C PLEKHG2 AP2A1 NFKB2 USP31 CLDN4 FMNL3 PLXDC1 PPRC1 MAST2 NFAM1 SLC25A32 SLC7A7 EFTUD2 SULT1C2 AKR1C1 CD9 ZNF707 OTUD3 SCRIB FSTL1 PRDM16 CAMK2N1 SIRPA PCDH9 DNAAF5 MYO9B PUS7 KHDC4 C5 TPCN1 LIPG NQO1 BCL3 PGRMC2 IKBIP PRKDC ABCD1 CYRIB CLSTN1 EZH2 TRAF5 DKC1 TYMS CYP4F12 PKDCC FASTKD4 SLC20A1 CKAP2 DENND4B KCNC4 FCGR3A ZBTB7C CEACAM1 ZNF281 NUDCD1 KCNAB2 PLCG1 ADAMTS2 SPRY4 CDK12 HOXB3 MORC2 FRMD8 AGRN LAMC1 TIMELESS MYO18A SCGB3A2 NUP188 FAHD2B STC1 ST3GAL2 FADS2 LPGAT1 LRFN4 TMEM255B ZFTA SKI ATAD2 ITGAX LOXL2 ANXA10 ELK1 P3H4 TMEM201 STEAP1 DNMT1 GTPBP4 PTPRE SPTBN2 NUP107 P3H1 RAE1 GEM KIF11 AP3M2 ADIRF AURKA KPNA2 ADGRE2 ABHD11 ITGA11 DBF4B PASK CHTF18 BATF2 ADAMTS10 IL2RA WARS1 ENC1 WNT5A KAT2A SPINDOC KMT2B CXCL10 ITGA5 GGH SLCO3A1 CERCAM MET MSR1 PLA2R1 SH3BGRL2 IPO4 FAM91A1 FCGR2A CEP135 ASAH2 SLC16A7 EPB41L4B ANAPC1 HEATR1 STX1A LCP2 S100A10 FBXL6 ACADS LTBP2 TNC PIK3AP1 CEP89 NUP37 PDGFB HMGA1 PLEKHG4 CBR1 ADA DISP1 CHN1 ZNF789 MTBP NPIPA1 DBF4 FAM107A ACTN1 SPTAN1 MAMDC4 NDE1 NOD1 DHRS7 PACC1 SMC4 BTD ANKH MSTO1 PMEPA1 SPAG5 THBS1 RNASE1 ID4 SIDT2 SERPINE1 GCNT1 MRGBP STAG3 GPR155 CPNE1 TMC6 NOP56 ADHFE1 BUB1 FADS1 ZNF662
Column: CNR2-8-e70126-s003.xlsx-DEGs-Additional_files_Table_S1

Genes (146): ANKRD29 ABCA8 PTPRN2 DUOX1 PTGR1 B3GAT1 SCUBE2 ALDH6A1 AZGP1 ANO7 IGLL5 FAM107A CHKA ADGRG2 CA2 KCNJ15 HOMER2 PDK4 TMT1A SLC25A4 DUOX2 B4GALNT3 MPC1 CBR1 DCXR GFRA1 VILL SELENBP1 FAM174B PDCD4 TENT5C FBP1 ADHFE1 PRDX5 ADA MAOA TMEM92 ALDOC XYLT2 PTGER3 ARHGEF37 PDGFD C5 CGNL1 ALDH1A1 GPX3 ANKRD22 RAB3D CACFD1 ADIRF SLC16A7 RGMB HPGD GADD45A GLUL GPT2 PBLD P3H2 DUSP19 ACSM3 SMIM5 TMEM220 CYP3A5 ELAPOR1 DISP1 TRIM73 CHPT1 SULT1C2 CFD IL33 SIDT2 ZBTB7C NTN4 VSIG1 GPR155 GATA6 SNRPN AKR1C2 ID4 GCNT1 ADTRP ANXA10 KLF2 LYVE1 TPD52L1 RAB27A AKR1C3 DGKD RAB37 CYP4F12 ANG EPB41L4B KAZALD1 SLC41A2 GIPR GCNT2 SLC60A1 KLF4 PIGR PHYHD1 PGRMC2 SYTL2 CLDN18 CYSTM1 TRNP1 TCEA3 FAM3B ADAM28 DHRS7 L3MBTL4 BMP6 CLU CXCL14 SLC7A8 JCHAIN MICALL1 PDE4C SH3BGRL2 ZNF662 ADAMTSL1 PXMP2 F13A1 LIFR CD36 ASAH2 PRDM16 MT1X PCDH9 RNASE1 CKB XK PLAC8 NQO1 AKR1C1 SCIN RNASE4 SYNGR1 GCNT4 PNPLA7 BLVRB RORC TMEM38A IGFBP2 UBL3 ERO1B TMEM37
Column: CNR2-8-e70126-s003.xlsx-dDEGs-Additional_files_Table_S1

Genes (439): SOX9 PLXNA1 LUM DDX11 COL7A1 MAST2 RFC3 PRR5L STX1A TMEM201 MXRA5 DLL4 TNFAIP2 SLCO3A1 HCK CD9 AEBP1 DOCK4 ZNF281 MNMIP1 AGO2 C1QTNF1 MKI67 PKM PRKDC CDH17 ARHGEF38 KIF11 HHIPL1 CD44 GGH SGO2 GEM ITGA11 FANCA COL6A3 LCP2 KNL1 LIF ADAMTS12 PLXDC1 NETO2 MUC12 NECTIN1 KIF20B CDCA7 PTPN12 BRCA1 PRC1 C2 AFAP1L2 FSTL1 CEACAM1 ITGB8 CXCL10 CDH11 RCN3 STIL NDC80 PCOLCE AMIGO2 MNDA NOTCH3 LY6E KIAA1755 PRRG1 MAD2L1 CENPF STAG3 CKAP2 INCENP WNT5A BOP1 CDCA3 RAD51 ENC1 GBP5 SCGB3A2 NCAPG ZMIZ2 HELLS LOXL1 COL5A1 PLK4 RAI14 PFKFB3 VCAN NR5A2 SPTBN5 PIK3AP1 CELSR3 TIMELESS AJUBA ATP1B3 GUCY1A1 FBXO41 ATAD5 SLC43A3 SYNJ2 FGF7 SERPINH1 LPCAT1 NOP2 TMEM176A PDE4B LAMA5 CEP170 PLBD2 SVIL CDH6 ISLR PLEKHG2 PXDN RASAL2 SPSB1 CEP72 GTSE1 SLC2A3 C21orf58 IL2RA ITGA2 RAD54L EZH2 PUS7 CTSL PODXL LAMC2 CD109 PPP1R18 CLDN4 CSGALNACT2 PAPPA PLEK NOTCH1 PASK NT5DC2 CDC25B ATP11A FGR MSC EPHB2 RGS1 CLSTN3 PLEKHG1 FCGR2A RRP12 LMNB1 SLC19A1 MMP2 COL1A2 ZNF703 COL3A1 CCDC71L CPXM2 ASPN ANGPTL2 EDNRA RHBDF1 SMC4 IQANK1 BICD1 HIVEP3 CALU NCF2 KIF21B STEAP1 MARVELD1 SERPINB9 CTSK C2CD4A KIF15 CAMK2N1 PGM2L1 SPTBN2 SLC11A1 ARPC1B BICC1 DYSF SHROOM4 TTYH3 GPX8 RPS6KL1 CD248 MET TGM2 SOCS3 LRRK1 CHN1 COLGALT1 CIT UPP1 ASAP1 NRP2 MOCOS MC1R NNMT TNFSF15 RFTN1 DDX27 RTKN CTSB S100A10 BMP1 DLGAP4 IGF2 RAB31 THBS1 FSTL3 ANTXR1 PMEPA1 NOD1 FANCD2 PLA2R1 SPAG5 CCDC150 GRINA RCC2 MFGE8 TGFB2 DOCK9 ALDH1A3 GASK1B ADCY3 HEPH HJURP CCND2 LRFN4 F2R SLC38A1 SLC2A1 NDC1 COL4A1 DBF4B PGF ACTN1 FKBP10 HOXB3 IGFBP7 MMP14 STING1 LRP8 IFITM1 NCAPG2 TIMP1 RNF144A TYMP DNA2 MAP1A ZNF462 DGKH MCM2 FAR2 BHLHE40 LEF1 ITGAX BCAT1 IFITM2 NLRC5 BTBD19 HMGA1 SH3PXD2B ADAMTS4 ADAM8 VAV2 PIEZO1 NPHP4 FOXC1 ADAMTS9 SIPA1L2 KPNA2 MTBP CCNB2 SERPINE1 CD55 BGN KIF23 MCM4 PACC1 SAMD4A COL12A1 FHOD1 PKDCC CERCAM GK COL4A2 SLC16A3 TANC2 TMC7 ECM1 AHNAK2 DTL SERPINE2 CAD LTBP2 GBP1 MYO1B CBX8 PLEKHG4 UBE2S MCM7 GLI2 KIRREL1 MTCL1 PLXDC2 CSF3R FANCI CEACAM6 NID2 RACGAP1 ABHD11 TRIO ITGA5 DUSP10 SACK1H USP31 SPON2 CEP135 GLA ICAM1 COL1A1 PARPBP CCNF BRCA2 COL18A1 HRH1 MYB PLXNA3 LMNB2 TOP2A ANLN MSR1 COL5A2 ZSWIM4 ADAMTS2 HEYL ENO2 PON2 SULF2 DPYSL3 BUB1 ATP2C2 ANXA1 TGIF1 SLCO4A1 PIF1 FGD6 GPRC5A SIRPA LOX PDLIM7 CKAP2L ANO9 DACT1 STAT1 GPNMB LRRC32 SLC39A10 KNTC1 OAS3 LOXL2 LIPG GABRE CXCL9 CTPS1 TTF2 RHBDF2 OSMR ATAD2 MEST CACNB3 ASPM NR6A1 ADGRE2 FERMT1 TYMS PLOD3 CHTF18 CPAP PTPRG NUAK1 ECT2 ARHGAP11A PLEKHG5 TNFRSF12A HIF1A KLHL23 MACC1 STC1 KIF18B THY1 WDR4 FN1 TRABD2A DHX34 ADAM19 ROBO1 TMPRSS4 PPFIA3 TROAP MICAL2 ST3GAL2 BHLHE41 ZNF367 DIO2 DNMT1 PLK1 FSCN1 FADS2 MYOF NT5DC3 AURKA RRM2 SBNO2 TGFBI PGGHG TNFRSF25 PDPN PDGFRB SPARC HMOX1 HSPG2 OSBPL3 EPSTI1 AGRN ANOS1 TNC ENO1 KCNAB2 XPR1 IFITM3 RNF157 COL8A1 SULF1 HPSE FCGR3A RARRES1 KLHL29 GDPD5 RCC1
Column: CNR2-8-e70126-s003.xlsx-uDEGs-Additional_files_Table_S1

Genes (77): ISLR CYSTM1 BMP1 MET COL4A2 COL5A2 MMP2 LUM COL12A1 TNC SLC2A3 FKBP10 P3H2 LPCAT1 PAPPA MSR1 AEBP1 COLGALT1 FN1 ITGA11 ITGA2 COL4A1 LOXL1 LIFR ITGB8 LAMC2 TIMP1 CD44 ADAMTS2 SYNGR1 ASPN TGFB2 SULF1 PGF LIF PDGFRB LOXL2 OSMR ACTN1 SLC11A1 CDH6 CEACAM1 COL3A1 TGM2 CEACAM6 KCNAB2 BGN COL18A1 COL1A2 IGFBP2 PCOLCE SPARC THY1 TGIF1 NID2 FSTL1 CDH11 ITGA5 COL5A1 LAMA5 CDH17 SERPINE1 PLOD3 COL8A1 TGFBI MXRA5 COL6A3 RAB37 THBS1 MMP14 FGF7 COL1A1 COL7A1 PDGFD IGF2 AGRN LOX
Column: CNR2-8-e70126-s001.xlsx-Additional_files_Table_S2-Unnamed_1; CNR2-8-e70126-s001.xlsx-Additional_files_Table_S2-Unnamed_5

Paper: PMC11757912
